Paper: PMC11031357
Source: Rummagene, which extracts columns of genes from supplementary tables. Genes are given as human symbols even where the study used another organism, and not in the table's order.

Column: ddae003.nxml-Table_1-Overlapping_genes
Genes (14): ALDH9A1, ANGPTL2, CAV1, CAV2, EMID1, GNB1L, KREMEN1, LMX1B, ME3, PRSS23, RALGPS1, TES, TMCO1, TXNRD2

Column: hmg-2023-ce-00657_r1_supplementary_figures_ddae003.pdf-3-EMCN
Genes (51): ABCA1, ABO, ADAMTS6, AFAP1, ALDH9A1, ANAPC1, ANGPT1, ANGPT2, ANGPTL2, ANKH, ARHGEF12, ATXN2, BCAS3, CAPZA1, CAV1, CDH11, COL24A1, CYP1B1, EMID1, FBXO32, FER, FERMT2, FMNL2, FNDC3B, FOXC1, GAS7, GNB1L, KALRN, KREMEN1, LMO7, LMX1B, LTBP2, ME3, MECOM, MYOF, PARD3B, PDE7B, PKHD1, PLEKHA7, PRSS23, PTPRJ, RUNX2, SPTBN1, TEK, TES, TIMP3, TMCO1, TNS1, TRIOBP, TXNRD2, ZNF280D

Column: hmg-2023-ce-00657_r1_supplementary_figures_ddae003.pdf-4-Unnamed_16
Genes (5): CAV2, DGKG, EFEMP1, GMDS, RALGPS1

Column: hmg-2023-ce-00657_supplementarytable1_ddae003.xlsx-ST1-Unnamed_2
Genes (61): ABCA1, ABO, ADAMTS6, AFAP1, ALDH9A1, ANAPC1, ANGPT1, ANGPT2, ANGPTL2, ANKH, ANTXR1, ARHGEF12, ATXN2, BCAS3, CAPZA1, CAV1, CAV2, CDH11, COL24A1, CTTNBP2, CYP1B1, DGKG, EFEMP1, EMCN, EMID1, ETS1, FBXO32, FER, FERMT2, FMNL2, FNDC3B, FOXC1, GAS7, GMDS, GNB1L, KALRN, KREMEN1, LMO7, LMX1B, LTBP2, ME3, MECOM, MYOC, MYOF, PARD3B, PDE7B, PKHD1, PLEKHA7, PRSS23, PTPRJ, RALGPS1, RUNX2, SPTBN1, TEK, TES, TIMP3, TMCO1, TNS1, TRIOBP, TXNRD2, ZNF280D

Column: supplementarytable3_ddae003.xlsx-ST4-Unnamed_1
Genes (986): ABCA8, ABCB4, ABCG2, ABI3, ABTB3, ACKR3, ACKR4, ACOT2, ACP5, ACTG2, ACTR8, ADAMTS1, ADAMTS14, ADAMTS4, ADCK5, ADCY1, ADGRG1, ADIPOR2, ADM, ADRA2A, ADRB2, ADTRP, AGAP6, AGTR1, AIFM3, AKAP17A, AKR1B1, AKR1B10, AKR1C2, ALAS1, ALDH1A1, ALDH1A3, ALDH3A1, AMN1, ANGPT2, ANGPTL1, ANGPTL4, ANKRD1, ANKRD30B, ANKRD33B, ANKRD37, ANXA10, ANXA2R, ANXA3, AOX1, APBB1, APCDD1, APCDD1L, APLF, APLN, APOBEC3G, APOC1, APOE, APOL6, APOLD1, AQP1, AQP3, AREG, ARG2, ARHGEF28, ARHGEF3, ARID5A, ARL10, ARMC9, ARSI, ARSL, ASAP3, ASB9, ASIP, ASNS, ATAD2B, ATAT1, ATF3, ATP6V0D2, ATRIP, ATRNL1, ATXN7L3, AXIN1, AZIN2, B3GAT2, BAALC, BACH2, BAHCC1, BCAN, BCL2A1, BDH1, BET1, BEX1, BEX5, BLMH, BMAL1, BMP2, BMP4, BORA, BPNT1, BST2, C11orf87, C11orf96, C12orf43, C12orf76, C19orf33, C19orf81, C1QTNF4, C1QTNF6, C1R, C1S, C2CD4A, C3orf52, C3orf80, C4orf33, C5orf34, C8orf48, C9orf50, CA13, CA2, CAB39L, CABYR, CACNB1, CADPS, CALB2, CAMK2A, CASP3, CATSPERT, CAVIN2, CBX4, CCDC148, CCDC15, CCDC167, CCDC18, CCDC30, CCDC33, CCDC68, CCDC69, CCK, CCL2, CCL20, CCL3L1, CCL5, CCL7, CCL8, CCN4, CCNF, CCNO, CCSAP, CD24, CD274, CD36, CD7, CD70, CDC42EP4, CDC7, CDCP1, CDH20, CDHR3, CDKL2, CDKL3, CDKN2B, CDKN2D, CEBPD, CEBPG, CEMIP, CEP68, CFAP20DC, CFAP300, CFAP69, CFD, CGA, CHAC1, CHI3L1, CHI3L2, CHID1, CHODL, CHST6, CIART, CIB2, CIMAP1B, CKB, CLCA2, CLCN2, CLDN1, CLDND2, CLEC2B, CMKLR1, CMPK2, CNBD2, CNNM1, CNNM4, COL10A1, COL14A1, COL15A1, COL17A1, COL27A1, COL4A4, COL4A6, COL5A3, COL7A1, COLGALT2, COMP, CORIN, COXFA4L2, CRHBP, CRLF1, CRYGS, CSF2, CST1, CST6, CSTA, CTDP1, CTNND2, CTPS2, CTTNBP2, CXADR, CXCL1, CXCL11, CXCL2, CXCL5, CXCL6, CXCL8, CYB5D1, CYB5R5, CYP1B1, CYP27C1, CYP2S1, CYTH1, CYTL1, CYYR1, DAB1, DACT1, DCBLD1, DCHS1, DCLK1, DCP1B, DDIT4, DDIT4L, DDX10, DDX28, DEPTOR, DGKI, DHRS2, DHX57, DIO2, DIRAS1, DKK2, DLL3, DLX2, DMGDH, DMKN, DMRTA1, DNAH14, DNAI3, DNAJB4, DNAJB5, DNAJC14, DNAJC22, DNER, DNM1, DNM3, DOK1, DOLPP1, DPH2, DPT, DRAXIN, DRC4, DSP, DTNA, DUS2, DUSP2, DUSP4, DUSP5, DYNLT5, DZANK1, E2F7, EDN1, EEFSEC, EFEMP1, EFR3B, EFS, EGFLAM, EGR2, ELAPOR2, ELN, EMCN, EML1, ENPP1, EOLA1, EPGN, EPHB1, EPHB2, EPHB3, EPHB6, EPHX1, EREG, ERF, ESM1, ETFBKMT, ETV4, EXO5, EXTL1, F2RL1, FABP3, FABP4, FABP5, FAIM2, FAM174B, FAM185A, FAM193B, FAM227B, FAM43A, FANCB, FBXO2, FBXO27, FBXO46, FBXO6, FBXW8, FERMT1, FGD1, FGF18, FGF5, FGF7, FGL2, FHDC1, FHIT, FIBCD1, FKBP11, FLRT3, FOLR3, FOS, FOXC2, FOXO1, FRAS1, FRMD3, FRMD5, FRMPD1, FRRS1, FXYD1, FYB1, FZD4, FZD8, G0S2, GAB3, GABRB1, GABRE, GAL, GALNT15, GALNT18, GALNT3, GAP43, GAS1, GAS2L3, GASK1B, GDF15, GDPD3, GEM, GEMIN4, GFOD1, GLDN, GLYCTK, GMPR, GNRH1, GPC4, GPD1L, GPR137C, GPR68, GPRC5A, GPRC5B, GPRC5C, GPT2, GRB14, GRIN2A, GRIN2D, GRK4, GRPR, GSDMB, GTSE1, GUCY1A1, H1-2, H2AC8, H2BC11, H3C10, H4C3, H4C5, H4C8, HAPLN1, HAPLN3, HAS1, HAS2, HBEGF, HCST, HDAC9, HELZ2, HERC5, HERC6, HES1, HES6, HHEX, HHIP, HMBOX1, HMOX1, HOXB2, HRK, HS3ST1, HS3ST2, HS6ST3, HSD11B1, HSD17B2, HSPA4L, HSPB7, HSPB8, HTR2A, HTR2B, ICAM1, ICOSLG, IDNK, IFI27, IFI35, IFI44L, IFI6, IFIH1, IFIT1, IFIT2, IFIT3, IFITM1, IFITM10, IFNE, IGDCC4, IGFBP5, IGFL3, IGHMBP2, IL12A, IL13RA2, IL1A, IL1B, IL1RN, IL20RB, IL27RA, IL33, IL6, INA, INHBA, INPP5B, INSIG1, INSYN2B, INTS4, IPO4, IRAG1, IRF7, ISG15, ISG20, ISLR2, ITGA10, ITGA7, IVL, IZUMO4, JAK2, KCNAB3, KCND2, KCNG1, KCNK12, KCNK3, KCNMA1, KCNN2, KCTD16, KCTD21, KCTD6, KDM4A, KDM6B, KDR, KIAA0040, KIAA1328, KIAA1549, KIAA1614, KIAA1671, KIF22, KISS1, KIT, KLHL2, KNSTRN, KRT14, KRT17, KRT19, KRT7, KRT81, KRTAP2-3, KRTAP4-8, KSR1, KYNU, L1TD1, LAMA1, LAMA3, LAMA4, LAMB3, LAMC2, LAMC3, LARGE1, LCE1C, LCE1E, LCE1F, LCE2A, LCE2C, LCE3A, LCE3D, LDLRAD4, LGALS9, LIAT1, LIPG, LMBR1L, LMO2, LNX2, LOXL4, LPAR3, LRFN3, LRFN5, LRRC17, LRRC32, LRRC4, LRRC75B, LRRN3, LRTM3, LRTOMT, LTO1, LUM, LY96, LYNX1, LYPD3, LYPD6B, MAFB, MALL, MAMDC4, MAML3, MAN2C1, MANEAL, MAP3K10, MAP6, MAP7, MASP1, MBP, MC1R, MCAM, MEF2C, MEGF10, MEST, MFAP5, MGARP, MGP, MIEF2, MKNK2, MMP1, MMP10, MMP11, MMP12, MMP3, MOB3C, MOCOS, MOV10L1, MPHOSPH9, MPV17L2, MROH6, MROH8, MSMP, MSX1, MT1A, MT1F, MT1G, MT1M, MTHFSD, MTM1, MUTYH, MX1, MX2, MYBBP1A, MYBL1, MYH15, MYO1D, MYOC, MYOZ1, N4BP2L1, N4BP3, NAF1, NAIF1, NALF1, NANOS3, NAT10, NBPF12, NCAPG, NDP, NEFL, NEFM, NEK11, NEURL4, NFATC2, NFKBIE, NKX3-1, NOG, NOTCH1, NOX4, NPAS1, NPAS3, NPPC, NQO1, NR0B1, NR4A3, NRG1, NRGN, NRP2, NTSR1, NUFIP1, NVL, OAS1, OAS2, OAS3, OASL, OBSCN, ODAPH, OIP5, OLFM2, OLFML1, OLFML2B, OPCML, OSCAR, OSR2, OTULINL, OXTR, P2RX5, P2RY11, PACC1, PACRGL, PAQR9, PARM1, PARP10, PCDH7, PCDHGA10, PCDHGA12, PCID2, PCP4, PCSK1N, PCSK2, PDE1C, PDE5A, PDE6A, PDGFA, PDP2, PDPN, PDSS1, PDZD2, PENK, PER1, PEX6, PF4V1, PFAS, PFKFB4, PGA5, PGF, PI16, PIAS4, PIP, PKIA, PKIB, PKMYT1, PLA1A, PLA2G4A, PLAAT4, PLAU, PLCG1, PLCG2, PLD2, PLD5, PLEK2, PLEKHN1, PLPP3, PLSCR1, PLXDC1, PLXNA2, PLXNA4, PMCH, PMEPA1, PNPLA3, PODN, PODXL, POLE2, POLL, POLR1C, POPDC2, PORCN, POSTN, PPFIA2, PPIP5K1, PPL, PPT2, PRCD, PRDM1, PRELID3A, PRELP, PRG4, PRICKLE2, PRKCZ, PRLR, PROSER2, PRPF19, PRRG4, PRSS35, PSAT1, PSG5, PSG9, PTCH2, PTGDR, PTGDS, PTGIS, PTGS1, PTHLH, PTPN20, PTPN22, PTPN3, PTPRE, PTPRN, PTPRQ, PTPRR, PTPRZ1, PTX3, PUF60, PXYLP1, PYROXD2, RAB27B, RAB3IP, RAD54B, RALGAPB, RAMP1, RANBP3L, RARRES1, RASA4, RASD1, RASGRP3, RASL11B, RBM15, RBM19, RBP4, RECQL5, REEP1, RENBP, REPS1, REV3L, RGCC, RGL3, RGS16, RGS2, RGS5, RIGI, RIMS1, RIPK4, RIPOR3, RMND5A, RNF128, RORB, RPS6KA1, RPS6KA5, RPTOR, RRAD, RSAD2, RSPO2, RSPO3, RTN2, RTP4, RUNX3, S100A2, SACK1D, SACK1G, SALL1, SAMD11, SC5D, SCG2, SCG5, SCIN, SCN9A, SCUBE3, SCX, SDF2L1, SDSL, SEMA3C, SEMA3D, SEMA7A, SERPINF1, SERTAD4, SETDB1, SGCA, SGCG, SH2D2A, SH2D5, SH3RF2, SHISAL1, SHMT2, SKA3, SLC12A7, SLC16A14, SLC16A6, SLC16A9, SLC20A2, SLC25A19, SLC25A38, SLC2A13, SLC35F2, SLC35G1, SLC37A4, SLC3A2, SLC43A3, SLC6A15, SLC6A17, SLC7A11, SLCO5A1, SLIT3, SLITRK4, SLITRK6, SLX4, SMAD3, SMOC1, SMYD3, SNAP25, SNAPC1, SNCA, SNTG1, SOCS7, SOD3, SORCS2, SOX11, SOX21, SOX4, SOX5, SPATA2L, SPMIP1, SPON1, SPP1, SPRY2, SPRY4, SPX, SRGN, SSTR2, ST3GAL2, ST3GAL6, ST8SIA5, STAT5A, STATH, STC1, STEEP1, STIM1, STIMATE, STK10, STMN2, STMN3, STRA6, STX1B, SURF6, SUSD2, SVEP1, SYNPO2, SYT1, SYT7, SYTL2, SYTL4, SYTL5, TAC1, TAF6L, TAGLN3, TBL3, TBX2, TBX21, TBXAS1, TC2N, TCEAL2, TCF7, TCHH, TCIM, TDP2, TEDC1, TEK, TENT5C, TFPI2, THAP10, THBD, THBS1, TIGD1, TIMELESS, TINCR, TIPE1, TIPE3, TM4SF18, TM4SF20, TM6SF1, TM9SF1, TMCC3, TMCO6, TMEM121, TMEM132A, TMEM132B, TMEM158, TMEM233, TMEM236, TMEM240, TMEM244, TMTC1, TNC, TNFAIP6, TNFRSF21, TNFSF11, TNFSF13B, TPD52L1, TRAFD1, TRIB2, TRIB3, TRIM21, TRMT10C, TRPA1, TSGA10IP, TSLP, TSPAN13, TSPAN15, TSPAN19, TTN, TTR, TUBB3, TXNDC12, TYRO3, U2AF2, UBE2O, UBE3D, UBQLN4, UCP2, ULBP1, UNC5B, USP18, USP30, USP53, VAMP1, VAMP7, VAV3, VGF, VGLL3, VILL, VIT, VMO1, VPS9D1, VSIR, WDHD1, WDR48, WNT11, WNT16, WNT7B, XAF1, XKR8, YIPF1, YY2, ZBTB5, ZFHX2, ZFP28, ZFP82, ZNF100, ZNF112, ZNF124, ZNF234, ZNF239, ZNF280C, ZNF300, ZNF304, ZNF316, ZNF34, ZNF350, ZNF365, ZNF420, ZNF441, ZNF530, ZNF536, ZNF543, ZNF550, ZNF556, ZNF568, ZNF570, ZNF599, ZNF628, ZNF641, ZNF658, ZNF687, ZNF730, ZNF740, ZNF780A, ZNF823, ZNF837, ZNF883, ZSCAN9, ZSWIM9

Column: supplementarytable4_ddae003.xlsx-ST3-Unnamed_1
Genes (403): ABCB4, ABI3, ACBD4, ACKR4, ACP5, ADAMTSL4, ADGRG1, ADH1B, ADTRP, AKR1B1, AKR1B10, ALDH1A1, ALDH3A1, ANGPT2, ANGPTL1, ANGPTL4, ANKRD1, ANKRD30B, ANKRD33B, ANO1, APCDD1, APOC1, APOD, APOE, AQP1, AQP3, AREG, ARHGEF26, ATF3, ATP6V0D2, BAALC, BACH2, BCAN, BEX5, BMF, BMP2, BMP7, BST2, C11orf87, C11orf96, C19orf33, C1QL1, C1QTNF4, C1R, C2CD4A, C3orf80, CA13, CA2, CADPS, CALB2, CAVIN2, CBX2, CCDC30, CCDC33, CCK, CCL2, CCL20, CCL3L1, CCL5, CCL8, CD24, CD7, CD70, CDA, CDCA3, CDH20, CDK1, CDKN2B, CDKN2D, CDYL2, CFD, CGA, CHI3L1, CHODL, CHRNA9, CKB, CLCA2, CLDN1, CLDN14, CMPK2, COL10A1, COL15A1, COL7A1, COMP, CORIN, COXFA4L2, CPA4, CRHBP, CRLF1, CRYGS, CSF2, CST1, CTSS, CXADR, CXCL1, CXCL11, CXCL14, CXCL5, CXCL6, CYP26B1, DACT1, DHRS2, DIO2, DLX2, DMKN, DPT, DRAXIN, EDN1, EFEMP1, EGR2, ELFN1, EMCN, EPGN, EPHB1, EPHB2, EPHX4, EREG, ESM1, EXPH5, EXTL1, F2RL1, FABP3, FABP4, FBXO2, FOLR3, FRMD3, FXYD1, FYB1, FZD4, G0S2, GAB3, GABRB2, GAD1, GALNT15, GAP43, GASK1B, GDF15, GDF5, GEM, GLDN, GPAT3, GPR68, GPRC5A, GRB14, GRIN2A, GUCY1A1, GUCY1A2, H2AC8, H3C8, HAPLN1, HAS1, HBEGF, HELZ2, HERC5, HERC6, HES1, HEY2, HMOX1, HNMT, HRK, HS3ST2, HS6ST3, HSPB7, HTR2A, HTR7, ICOSLG, IDNK, IFI27, IFI44L, IFI6, IFIH1, IFIT1, IFIT2, IFIT3, IFITM1, IFITM10, IGFL3, IL11, IL18, IL1A, IL1B, IL1RN, IL20RB, INA, INHBA, INSYN2A, IRF7, ISG15, ISLR2, ITGA10, ITGB6, IVL, KCND2, KCNK3, KCNN2, KCTD15, KISS1, KIT, KPRP, KRT14, KRT81, KRTAP2-3, KRTAP4-8, KSR1, KYNU, LAMA4, LAMC3, LCE1C, LCE1D, LCE1E, LCE1F, LCE2A, LCE2C, LCE3D, LDLRAD4, LGALS9, LIMS2, LIPG, LRFN5, LRRC32, LRRC4, LRRN1, LRTM3, LYPD1, LYPD3, LYPD6B, MEGF10, MEST, MEX3B, MGARP, MGP, MMP1, MMP10, MMP12, MMP3, MOV10L1, MROH8, MSMP, MT1G, MX1, MX2, MYOC, MYOZ1, NEFL, NFATC2, NKX2-2, NOX4, NPPC, NR0B1, NTN4, NTSR1, OAS1, OAS2, OAS3, OASL, ODAPH, OLFML1, OXTR, P4HA3, PAPPA2, PARP12, PCP4, PDE6A, PENK, PF4V1, PFKFB3, PFKFB4, PGF, PI16, PIEZO2, PIP, PKIB, PLA1A, PLAAT4, PLD5, PLXDC1, PLXNA4, PMCH, PMEPA1, PNPLA3, PPL, PRDM1, PRELP, PREX1, PRG4, PRMT5, PRSS35, PSG1, PSG9, PTGDR, PTGDS, PTGIR, PTGIS, PTHLH, PTPRE, PTPRN, PTPRR, PTPRZ1, PTX3, RANBP3L, RARRES2, RASD2, RASL11B, RBP1, RELL2, RFTN2, RGS16, RGS2, RIGI, RIMS1, RIPK4, RIPOR3, RNF128, RNF144B, RNF227, RP1, RRAD, RSAD2, RSPO2, RSPO3, RTP4, S100B, SACK1G, SALL1, SAMD11, SAMHD1, SCG2, SCG5, SCUBE3, SCX, SEMA7A, SERPINB9, SFRP4, SHISAL1, SHISAL2B, SHOX2, SLC16A14, SLC16A6, SLC6A15, SLC6A17, SLC7A8, SLITRK4, SLITRK6, SMOC1, SNAP25, SNTG1, SORCS2, SOX5, SPMIP1, SPP1, SRGN, ST8SIA5, STATH, STEAP4, SUSD2, SVEP1, SYNPO2, SYT1, SYT15, SYTL5, TAC1, TAFA3, TAGLN3, TBX21, TC2N, TCIM, TCP11L2, TFPI2, THBD, TINAGL1, TINCR, TIPE3, TMEM100, TMEM132B, TMEM240, TMEM244, TNFAIP6, TNFRSF21, TNFSF11, TOP2A, TRPA1, TSGA10IP, TSPAN11, TSPAN15, TSPAN7, TTR, UBE2C, UCN2, UNC5B, USP18, USP44, USP53, VILL, VIT, VSIR, WNT11, WNT16, WNT7B, XAF1, ZFP37, ZNF319, ZNF521, ZNF556
